Paper: PMC12589124
Source: Rummagene, which extracts columns of genes from supplementary tables. Genes are given as human symbols even where the study used another organism, and not in the table's order.

Column: 41375_2025_2729_MOESM4_ESM.xlsx-Sheet1-E2F_targets
Genes (34): CDC25A, MKI67, RACGAP1, CDCA8, DLGAP5, SPC25, MSH2, CDK1, AURKA, UBE2T, CCNE1, ASF1A, DSCC1, CDCA3, KIF4A, KIF18B, CENPE, SPAG5, TRIP13, TUBG1, TIPIN, DCLRE1B, ORC6, PLK1, GINS1, PSMC3IP, DEPDC1, MELK, BIRC5, KIF2C, CDC20, DIAPH3, ZW10, HMMR

Column: 41375_2025_2729_MOESM4_ESM.xlsx-Sheet1-Unnamed_1
Genes (34): CBX5, GSPT1, TIMELESS, CDKN3, ORC2, CSE1L, MLH1, RFC3, CCNB2, E2F8, ESPL1, DONSON, ATAD2, BRCA1, TOP2A, HELLS, RRM2, SUV39H1, POLD1, CCP110, SPC24, UNG, MAD2L1, BUB1B, RAD51C, MCM6, MMS22L, GINS4, SHMT1, MYC, CIT, GINS3, AURKB, CHEK1

Column: 41375_2025_2729_MOESM4_ESM.xlsx-Sheet1-Unnamed_2
Genes (34): DNMT1, RNASEH2A, SMC6, PRIM2, RAD50, RFC2, CKS2, CENPM, MCM2, CDKN2C, KIF22, BRCA2, PAICS, SMC3, POLA2, MCM3, RPA2, NUP205, LYAR, ANP32E, POP7, WEE1, SRSF1, RPA1, PLK4, KPNA2, CTCF, PTTG1, EIF2S1, TP53, EED, NCAPD2, RAD51AP1, CDKN2A

Column: 41375_2025_2729_MOESM4_ESM.xlsx-Sheet1-Unnamed_3
Genes (31): ASF1B, CDK4, DCK, CDC25B, UBR7, NOLC1, MCM4, CTPS1, PMS2, SMC1A, PHF5A, LIG1, NUP107, PRDX4, USP1, TK1, IPO7, CKS1B, POLD3, RPA3, SSRP1, PRPS1, XPO1, NUDT21, PPM1D, NME1, DCTPP1, MTHFD2, MYBL2, TMPO, PA2G4

Column: 41375_2025_2729_MOESM4_ESM.xlsx-Sheet1-TNFα_signals
Genes (34): DENND5A, IL23A, PER1, CLCF1, DRAM1, PNRC1, SIK1, PLAU, KLF4, LDLR, RIPK2, TIPARP, SOCS3, DUSP2, NFKBIA, KLF10, SOD2, CD44, JUNB, GCH1, TNFRSF9, TNFAIP2, REL, FOSB, NR4A2, INHBA, KLF2, SERPINE1, ATF3, CFLAR, AREG, BTG2, TNFAIP3, CXCL6

Column: 41375_2025_2729_MOESM4_ESM.xlsx-Sheet1-Unnamed_6
Genes (34): NFKBIE, SLC2A3, NFIL3, TRAF1, CD83, FOSL1, RNF19B, PDE4B, ID2, BHLHE40, NINJ1, SLC2A6, JAG1, RELB, PFKFB3, HBEGF, FOSL2, MXD1, LITAF, KDM6B, PTPRE, MAFF, NFKB2, TLR2, MAP3K8, NR4A1, BCL3, CDKN1A, SGK1, PTGS2, EDN1, GADD45B, ZC3H12A, BCL6

Column: 41375_2025_2729_MOESM4_ESM.xlsx-Sheet1-Unnamed_7
Genes (15): CCL20, CXCL1, OLR1, SLC16A6, ICAM1, PLAUR, NR4A3, BIRC3, G0S2, PHLDA2, IL6, ABCA1, EGR3, BCL2A1, MSC
